Paper: PMC12668852
Source: Rummagene, which extracts columns of genes from supplementary tables. Genes are given as human symbols even where the study used another organism, and not in the table's order.

Column: 6044837.f2.xls-supplementary_tables_1-supplementary_table_1_Summary_statistics_of_the_transcriptome-wide_SMR_analysis_with_periodontitis; 6044837.f2.xls-supplementary_tables_1-Unnamed_2
Genes (243): ABHD2 ABI3BP ACTN1 ACVR2B ACYP1 AGBL2 ALG10 ALPL ANP32E ANXA11 AP5B1 APH1A ARHGAP27 ARMC6 ASAH2B ATG16L2 ATP6V1A AVIL B3GALT6 BBS12 BDH1 BEST3 BICDL2 BLOC1S6 BMPR2 BORCS5 C17orf113 C2CD5 CACNB4 CARD9 CCDC9 CCNT1 CD180 CD244 CD34 CD69 CD79B CD96 CDC25B CEP290 CEP350 CHKA CHURC1 CILK1 CLEC16A CPSF4 CPT1A CREB3L3 DAB2IP DAD1 DAGLA DAPP1 DCLRE1A DCTN1 DEDD2 DEFA4 DENND4C DNAAF2 DPH6 DYNC1H1 E2F5 EHBP1L1 EIF2S1 EPB41L4A EPHX4 ERO1B ETF1 FAM111B FAM86B2 FGF2 FLACC1 FRG1 GATM GBE1 GBP1 GLB1L GLT8D1 GLYCTK GMFG GNL3 GOT1 GPX2 GRIK4 GSTA4 GTF2F2 GYS1 HIPK1 HLA-DQB2 HMGN3 HOXB2 HSDL1 HSP90B1 HYKK IFI44L IKZF2 IL12A IL1RN IL4I1 IP6K2 IRF6 ITLN1 KAT5 KCNC3 KHDC1 KLHDC1 KLHL5 KLRB1 L3MBTL1 LRR1 LRRC46 LRSAM1 LTBP3 LYPD3 MAP3K7CL MARCHF9 MAVS METTL1 METTL25 MFHAS1 MGAT2 MICALL1 MIGA2 MKRN2 MLLT1 MMP25 MOCS3 MPP3 MYB NAA20 NCF1 NDRG1 NETO2 NIT1 NOB1 NPEPPS NR1I2 NUF2 NYNRIN OR2B6 OS9 OXCT2 P2RY14 PABPN1L PCDH1 PCLAF PCP4L1 PDIA5 PGPEP1 PHF21A PIGQ PNLDC1 PNPLA2 PNPLA8 PPM1M PPT1 PRR14 PSMA4 RAB10 RAB40C RASIP1 RC3H2 RLF RNASEH2B RNASEH2C RPIA RPL37A RPS25 RPS3 RSRP1 SDK1 SEC11C SEC22A SELENOP SELP SESN1 SF3B3 SFT2D2 SFXN1 SGSM3 SIRT2 SLC16A10 SLC22A14 SLC2A6 SLC30A4 SLC4A5 SLC52A3 SLC5A9 SMC5 SMIM12 SNX22 SNX32 SPCS1 SPEG SPG21 SRRM5 STRADA STRADB SUGT1 SYN3 TBKBP1 TEX2 THAP9 THOC6 TMED7 TMEM128 TMEM181 TMTC3 TMX3 TOR1AIP1 TTK TTL TTLL2 TUBGCP4 TWF1 TWF2 UNC5B USP10 UTP25 VEZT VRK3 WBP2NL WDR82 WNT3 WWP2 XKR6 XYLB YBEY ZBTB41 ZBTB6 ZC3H6 ZC3HAV1L ZFP62 ZFP90 ZNF226 ZNF227 ZNF285 ZNF343 ZNF428 ZNF473 ZNF506 ZNF600 ZNF785 ZSCAN29

Column: 6044837.f3.xls-supplementary_tables_2-supplementary_table_2_Differentially_expressed_genes_between_periodontitis_and_normal_gingival_tissues
Genes (1850): A2M AADACL2 ABCB1 ABCB6 ABCC5 ABCC9 ABLIM1 ACAP3 ACKR1 ACKR3 ACTA2 ACVR1B ACVRL1 ADA2 ADAM12 ADAM19 ADAM23 ADAM28 ADAM8 ADAMDEC1 ADAMTS1 ADAMTS2 ADAMTS4 ADAMTS7 ADAMTS9 ADAT2 ADGRA2 ADGRE5 ADGRF4 ADGRF5 ADGRG3 ADGRG5 ADGRL4 ADRB2 ADSS1 AEBP1 AFAP1L1 AGAP2 AHCYL2 AHDC1 AHNAK2 AIF1 AJUBA AK4 AKAP12 AKNA AKR1C1 AKT3 ALAD ALDH1A3 ALDH2 ALDH3A2 ALDH4A1 ALOX5 ALOX5AP ALPL ALS2CL ANGPT1 ANK3 ANKRD13B ANKRD29 ANKRD35 ANKRD44 ANKRD6 ANO9 ANPEP ANTXR2 ANXA6 ANXA8 ANXA8L1 AOPEP APBB1IP APLNR AQP1 AQP3 AQP9 ARAP2 ARHGAP26 ARHGAP29 ARHGAP4 ARHGAP45 ARHGAP9 ARHGDIB ARHGEF15 ARHGEF2 ARHGEF26 ARHGEF28 ARHGEF37 ARHGEF4 ARHGEF40 ARHGEF6 ARID3A ARID5A ARL4D ARL9 ARMC5 ARMCX3 ARRB1 ARRB2 ARSB ASCL2 ATL2 ATP1B3 ATP2A3 ATP8A1 AUTS2 B4GALNT3 BAG1 BAIAP2 BBOX1 BBS2 BCAR3 BCAT1 BCL11A BCL11B BCL2A1 BCL6B BCO1 BDH1 BEX5 BHLHA15 BHLHE41 BICC1 BICD2 BIN2 BIRC3 BLCAP BMF BMP6 BMP7 BNC1 BNIPL BOC BPIFC BTF3 BTG3 BTK C11orf52 C16orf54 C19orf33 C19orf38 C1QC C1QTNF1 C1QTNF5 C1R C1S C1orf115 C1orf21 C2 C3 C3AR1 C4A C4B C5AR1 C6orf132 C6orf141 CACNA1C CADM4 CALCRL CALML3 CALU CAMK1D CAMKK1 CAMSAP1 CAMSAP3 CAPNS2 CARD14 CARD8 CARMIL2 CARMIL3 CASP10 CASP14 CASS4 CASZ1 CAVIN2 CBFA2T3 CBR1 CBR3 CCDC102B CCDC120 CCDC6 CCDC69 CCDC80 CCDC88A CCL18 CCL21 CCN2 CCN4 CCR1 CCR2 CD14 CD163 CD163L1 CD180 CD19 CD200 CD207 CD209 CD248 CD27 CD300A CD300E CD302 CD34 CD37 CD38 CD4 CD48 CD5 CD53 CD79A CD79B CD9 CD93 CDC42BPG CDC42EP2 CDC42EP3 CDCA7 CDH1 CDH11 CDH5 CDHR1 CDK14 CDK5R1 CDON CDS1 CEBPA CELSR1 CELSR2 CEMIP2 CENPP CEP170B CERCAM CERKL CFAP54 CFI CHI3L2 CHL1 CHMP4C CHN1 CHPF CHST15 CHST2 CIDEB CILK1 CLDN5 CLEC14A CLEC4A CLEC4E CLIC4 CLIP4 CLMP CLSTN1 CLTB CLUH CMKLR1 CMTM2 CMTM3 CNKSR3 CNTN1 CNTNAP1 CNTNAP3 COBL COL12A1 COL13A1 COL14A1 COL15A1 COL17A1 COL1A1 COL3A1 COL4A1 COL4A2 COL4A5 COL4A6 COL5A2 COL6A2 COL6A3 COL7A1 CORO1A COTL1 COXFA4L2 CPA4 CPEB2 CPEB4 CPNE5 CPXM1 CR1 CRACDL CRACR2A CRIPTO CRISPLD2 CRYAB CSAD CSF2RB CSF3 CSF3R CSGALNACT1 CSRP2 CST7 CTDSPL CTH CTHRC1 CTNNAL1 CTNNBIP1 CTSH CTSL CTSS CTSZ CWH43 CX3CL1 CXADR CXCL1 CXCL12 CXCL13 CXCL14 CXCL2 CXCL3 CXCL5 CXCL6 CXCL8 CXCR1 CXCR4 CYBA CYBC1 CYGB CYP2C18 CYP2C9 CYP3A5 CYP4F12 CYP4F22 CYRIA CYTH4 CYTIP D2HGDH DAAM2 DAB2 DACT2 DAPK1 DAPL1 DBI DBP DCC DCHS1 DDR1 DDR2 DEGS1 DENND2C DENND3 DENND5A DENND5B DEPP1 DEPTOR DERL3 DGKA DHRS3 DHRS9 DIPK2B DISC1 DLC1 DLG2 DLL4 DLX3 DLX4 DLX5 DNAH17 DNAJB9 DNMBP DOCK2 DOK1 DOK2 DOK3 DPEP1 DPEP2 DPYSL2 DRAM1 DSC1 DSC2 DSC3 DSEL DSG1 DSP DST DUOX1 DUOXA1 DUSP14 DUSP4 DUSP5 DUSP7 DYNLL1 DYNLT3 DYNLT5 DYSF EAF2 EBF1 EBF3 EBPL ECE1 ECHDC2 ECM2 ECSCR EDEM1 EEF2K EFHD2 EFNA1 EFNA3 EFNA4 EFNA5 EFS EGFL6 EGFL7 EGFLAM EGFR EHD3 EIF6 ELK3 ELL3 ELMO3 ELOVL4 EMB EMCN EMID1 EMILIN1 EMP2 ENC1 ENDOU ENG ENPEP ENPP2 ENTPD1 ENTPD7 ENTREP1 EPB41L4B EPCAM EPHB3 EPHB6 EPHX2 EPN2 EPN3 EPPK1 EPS8L2 ERBB2 ERBB3 ERFE ERG ERLEC1 ERN1 ESAM ESPN ESRP1 ESRP2 ETS1 EVI2A EVI2B EVPL EVPLL EXOC3L2 EXPH5 F13A1 F2R FAAH FABP4 FABP5 FADS1 FADS2 FAM107B FAM110C FAM117B FAM162A FAM171A1 FAM3B FAM78A FAP FAR2 FASN FAT2 FAT4 FBLN2 FBLN5 FBLN7 FBN1 FBXO27 FCAR FCER1G FCGR2A FCGR3A FCGR3B FCGRT FCMR FCN1 FCN3 FCRL2 FCRL5 FCRLA FERMT2 FERMT3 FFAR2 FGD5 FGF7 FGFR1 FGFR2 FGFR3 FGL2 FICD FILIP1L FKBP10 FKBP11 FLI1 FLT1 FMNL1 FMNL3 FMOD FN1 FNDC1 FNDC10 FNDC3B FNDC4 FOXF1 FOXN1 FOXP2 FOXQ1 FPR1 FPR2 FRAS1 FRZB FSTL1 FSTL4 FXYD3 FYB1 FYN FZD10 FZD4 G0S2 GABRQ GALNT13 GALNT15 GAN GAREM1 GARNL3 GAS2L1 GASK1B GATM GBP4 GBP5 GCA GDPD2 GDPD5 GGT5 GGT6 GIMAP4 GIMAP5 GIMAP6 GIPC3 GIPR GJA1 GJA3 GJA4 GJA5 GJB5 GJC1 GLCE GLDC GLIPR1 GLIPR2 GLRX GLT1D1 GLT8D2 GMFG GMIP GNG11 GNG2 GOLGA6L10 GOLGA6L4 GOLGA6L9 GOLGA7B GPC1 GPM6B GPR15LG GPR176 GPR4 GPR87 GPSM2 GPSM3 GPX2 GRAMD1A GRB7 GREM1 GRHL2 GRIP1 GRTP1 GSTA4 GSTM2 GSTM3 GSTO2 GSTP1 GTF2IRD1 GTF3C1 GUCY1A1 GUCY1B1 GYPC HAPLN3 HAS2 HCK HCLS1 HEG1 HEPH HGF HGSNAT HID1 HK1 HLF HMGCR HMOX1 HNRNPDL HOMER2 HOOK1 HOOK2 HOPX HR HRAS HS3ST1 HS3ST6 HSD11B1 HSD17B11 HSF4 HSH2D HSPA12B HSPA13 HSPA1A HSPA1B HSPA2 HSPA4L HSPB1 HTATIP2 HTRA3 HYAL2 ICAM1 ICAM2 ICAM3 ID2 IFFO1 IFFO2 IFITM2 IFNAR2 IGDCC4 IGF1R IGF2 IGFBP2 IGFBP3 IGFBP4 IGFBP7 IGL IGLL5 IGSF3 IGSF6 IGSF9 IKBIP IKZF1 IKZF3 IL10RA IL16 IL17RC IL17RE IL18 IL1B IL1R1 IL20RB IL21R IL24 IL2RA IL2RB IL2RG IL36R IL3RA IL7R IMPA2 INAVA INHBA INPP5J INSR IP6K2 IQANK1 IRAG1 IRAG2 IRAK3 IRF4 IRF6 IRF8 IRX4 ITGA1 ITGA4 ITGA5 ITGA7 ITGAX ITM2C IVNS1ABP JAG1 JAK3 JAM2 JCAD JCHAIN JMJD7-PLA2G4B JSRP1 JUP KANK1 KAT2A KCNA2 KCNA3 KCNJ8 KCNK10 KCNK7 KCNN3 KCTD1 KCTD12 KCTD15 KDR KIAA0040 KIAA1671 KIAA1755 KIF21A KIF21B KIFC2 KLC3 KLF2 KLF3 KLF4 KLF5 KLF7 KLF8 KLHL21 KLHL25 KLHL5 KLHL6 KLK11 KMO KRT1 KRT10 KRT14 KRT15 KRT16 KRT2 KRT3 KRT5 KRT6C KRT76 KRT8 KRTDAP KTN1 LAD1 LAIR1 LAMA2 LAMA4 LAMB4 LAMC1 LAMC3 LANCL1 LARGE2 LAX1 LBH LBP LCP1 LCP2 LDAF1 LDB1 LDB2 LGALS1 LGALS7 LGALS7B LGALS9B LGALS9C LGALSL LGR4 LGR6 LHX6 LHX8 LILRA5 LILRA6 LILRB2 LILRB3 LIMD2 LIMS2 LIN7A LITAF LMCD1 LMNA LMO2 LOC102723407 LOC102724971 LONRF1 LOXL2 LPAR1 LPAR3 LPAR6 LPIN3 LPXN LRATD1 LRG1 LRIG3 LRIT2 LRP4 LRRC1 LRRC15 LRRC25 LRRC32 LRRN1 LSS LTB LTB4R LTB4R2 LUM LUZP2 LY6G6C LY9 LY96 LYN LYPD3 LYPD6B LYVE1 LYZ MAF MAFB MAL2 MAMDC2 MAN1A1 MAN2B1 MAP1B MAP2 MAP3K6 MAP4K1 MAP7 MAPK13 MAPK6 MAPK8IP2 MAPKBP1 MAPT MARCKSL1 MASP1 MAST4 MATCAP1 MATN2 MCM4 MCTP1 MECOM MEF2C MEFV MEGF10 MEGF6 MEI1 MEIS1 MEIS3 MEOX1 MERTK MFAP4 MFHAS1 MFSD2A MGAM MGAT3 MGP MICAL2 MIDEAS MILR1 MINK1 MIXL1 MKNK2 MME MMP1 MMP13 MMP2 MMP25 MMP3 MMP9 MN1 MNDA MORC4 MPEG1 MPP7 MPZL2 MRGPRF MS4A7 MSC MSRB1 MSRB3 MST1R MT1X MTCL1 MTMR11 MTSS2 MTUS1 MUC15 MX1 MXI1 MYC MYCL MYCT1 MYDGF MYH14 MYL9 MYLIP MYO19 MYO1F MYO7A MZB1 NABP1 NAMPT NCF1 NCF2 NCF4 NCKAP1L NCOR2 NCS1 NDNF NDRG1 NDRG4 NEBL NECTIN1 NECTIN4 NEDD9 NEFL NEFM NEK6 NES NFAM1 NFATC4 NFE2 NFE2L2 NFIC NFIX NGEF NHERF2 NHSL1 NHSL2 NHSL3 NID1 NID2 NIPAL2 NISCH NKPD1 NLRC3 NLRP3 NMU NNMT NOL3 NOL4L NOS3 NOTCH3 NOTCH4 NOVA2 NOXA1 NPIPA1 NPIPA5 NPIPB3 NPIPB4 NPIPB5 NPNT NPR1 NPR3 NPTX2 NR2F2 NRROS NRXN2 NSG1 NT5E NTN1 NUCB2 NUP210 NUPR1 NXPE3 NYNRIN OAF OBSCN OCA2 OIT3 OLFM1 OLFM2 OLFML1 OLFML2B OLFML3 OPLAH ORAI2 OSBPL1A OSM OTOP3 OTX1 OVOL1 OXCT1 P2RX1 P2RY1 P2RY10 P2RY11 P2RY13 P2RY6 P2RY8 P3H2 P4HA3 PACSIN3 PAG1 PAK6 PALM2AKAP2 PAPSS2 PAQR5 PAQR7 PARD3 PARD3B PARD6G PARM1 PATJ PAWR PCDH12 PCDH17 PCDH7 PCED1B PCOLCE PCTP PDCD4 PDE10A PDE3B PDE4A PDGFD PDGFRA PDGFRB PDZD2 PEAR1 PEBP1 PECAM1 PER2 PER3 PERP PFKFB3 PGAP1 PGAP2 PGAP4 PGAP6 PHLDA1 PHLDB2 PHLPP1 PHYHD1 PHYHIP PI15 PIEZO2 PIK3AP1 PIK3C2G PIK3CG PIK3R2 PIK3R3 PILRA PIM2 PIP4K2A PIP4P2 PIP5K1B PIR PITHD1 PITPNA PITPNM3 PITX1 PKD1 PKIG PKN1 PKP1 PKP3 PLA2G2D PLA2G3 PLA2G4B PLA2G4D PLA2G4F PLA2G6 PLAT PLAUR PLCB2 PLCD1 PLCG2 PLCH2 PLCL2 PLD1 PLEC PLEK PLEKHA1 PLEKHA6 PLEKHG1 PLEKHG2 PLEKHG3 PLEKHG4 PLEKHG5 PLEKHG6 PLEKHH3 PLEKHN1 PLEKHO1 PLEKHO2 PLOD2 PLOD3 PLP2 PLPP5 PLPP7 PLTP PLVAP PLXDC1 PLXNB1 PLXNC1 PLXND1 PMEPA1 PMP22 PODN PODXL POF1B POLR2J3 POU2AF1 POU2F2 POU3F1 PPCDC PPFIA3 PPM1L PPP1R13L PPP1R14C PPP1R16B PPP1R3B PPP2R2C PPP2R3A PPP2R3B PRAG1 PRCP PRDM1 PRDX4 PREX1 PREX2 PRIMA1 PRKCB PRKX PRLR PRODH PRPF40B PRR16 PRR29 PRRG4 PRSS23 PRSS8 PRXL2A PSTPIP1 PTAFR PTGDS PTGFR PTGR1 PTK2B PTK6 PTN PTP4A3 PTPN22 PTPN3 PTPN5 PTPN7 PTPRB PTPRC PTPRCAP PTPRD PTPRF PTPRG PTPRJ PTPRM PTPRN PTPRS PXDN QPRT RAB20 RAB25 RAB27A RAB30 RAB31 RAB39B RAB3D RAB40C RAB7B RAB8B RAC2 RAC3 RAI14 RAMP2 RAMP3 RANGAP1 RAPGEF3 RAPGEFL1 RARG RARRES2 RASA3 RASAL3 RASD2 RASGRF2 RASGRP3 RASL12 RASSF2 RASSF3 RASSF8 RBPMS RCAN2 RCN1 RCN3 RCSD1 REEP4 REM1 RFLNB RFTN2 RFX8 RGMB RGS12 RGS18 RGS19 RGS2 RGS3 RGS5 RHOJ RILPL2 RIMBP2 RIMS3 RIN1 RIN3 RIPOR2 RIPOR3 RNASE1 RNASE6 RNF157 RNF43 RNH1 ROBO2 ROBO4 ROR1 RORA RPGRIP1 RPH3A RPL39L RPN2 RPS6KA2 RPS6KA6 RPS6KL1 RRAS RRBP1 RSPO1 RSPO3 RTL10 RTN4RL1 RUBCNL RUNDC3B RUNX1T1 RUNX3 RWDD2A RYR2 S100A12 S100A7A S100P S1PR1 S1PR2 S1PR3 S1PR4 SAA1 SAA2 SACK1C SACK1F SACK1G SACK1H SALL1 SAMD14 SAMD4A SAMHD1 SAMSN1 SARDH SASH3 SCAMP5 SCARA3 SCARA5 SCARB1 SCARF1 SCARF2 SCCPDH SCG2 SCG5 SCIMP SCML4 SCN1B SCN3A SCN8A SCUBE1 SDC2 SDF2L1 SDSL SEC11C SEC14L1 SEC24A SEC24D SEL1L SEL1L3 SELE SELENOM SELL SELP SELPLG SEMA3A SEMA3B SEMA3F SEMA3G SEMA4B SEMA5A SEMA5B SEMA6B SEMA7A SEPTIN1 SEPTIN11 SEPTIN3 SEPTIN4 SEPTIN5 SEPTIN6 SERPINA1 SERPINA3 SERPINB6 SERPINB9 SERPINE1 SERPINF1 SERPING1 SERPINI1 SERTAD4 SETD6 SFMBT2 SFRP2 SFRP4 SGCA SGCD SGCE SGIP1 SGTB SH2B2 SH2B3 SH2D1A SH2D2A SH2D3C SH3BP5 SH3GL3 SH3KBP1 SH3TC1 SH3YL1 SHANK3 SHC2 SHC3 SHC4 SHD SHE SHISA2 SHISA4 SHMT1 SHOX2 SHROOM4 SHTN1 SIDT1 SIGLEC1 SIGLEC10 SIGLEC12 SIGLEC14 SIGLEC5 SIGLEC6 SIGLEC7 SIGLEC9 SIL1 SIPA1 SIRPB1 SIRPB2 SIRPD SIRPG SIT1 SIX1 SIX4 SKAP1 SKAP2 SKIDA1 SKIL SLA SLA2 SLAIN1 SLAMF1 SLAMF6 SLAMF7 SLC11A1 SLC12A5 SLC12A7 SLC15A2 SLC15A3 SLC16A10 SLC16A11 SLC16A12 SLC16A3 SLC16A4 SLC16A9 SLC17A5 SLC17A9 SLC19A2 SLC19A3 SLC1A5 SLC22A23 SLC22A4 SLC24A4 SLC25A20 SLC25A34 SLC25A45 SLC25A48 SLC25A53 SLC26A8 SLC27A6 SLC2A1 SLC2A10 SLC2A11 SLC2A14 SLC2A3 SLC2A6 SLC35G2 SLC37A1 SLC39A14 SLC39A7 SLC39A8 SLC40A1 SLC41A2 SLC43A1 SLC43A2 SLC44A4 SLC45A3 SLC45A4 SLC46A3 SLC47A2 SLC4A11 SLC4A8 SLC51B SLC5A4 SLC6A1 SLC6A4 SLC6A9 SLC7A1 SLC7A7 SLC7A8 SLC8A1 SLC8A3 SLCO1C1 SLCO2A1 SLCO2B1 SLCO4C1 SLFN11 SLFN12L SLIT1 SMAD6 SMAP2 SMCO4 SMIM10 SMO SMOC1 SMOC2 SMPD2 SMPDL3B SNAI1 SNAI3 SNAP25 SNCG SNED1 SNX10 SNX20 SNX21 SOAT1 SOBP SOCS3 SOD1 SOD2 SOD3 SORBS2 SOSTDC1 SOWAHC SOX12 SOX15 SOX17 SOX18 SOX2 SOX21 SOX6 SP140 SPACA9 SPAG4 SPARCL1 SPATA13 SPATS2 SPHK1 SPI1 SPINT2 SPOCK2 SPON1 SPON2 SPPL3 SPRY4 SPTBN2 SPTLC3 SPTSSB SRGN SRPX2 SSBP2 SSH2 SSR3 SSR4 SSX2IP ST3GAL2 ST3GAL5 ST6GAL1 ST6GALNAC2 ST6GALNAC4 ST8SIA4 STAB1 STAC2 STAP1 STAP2 STARD10 STARD13 STARD8 STC2 STEAP1 STK10 STK17B STK39 STON2 STRIP2 STX19 SUSD4 SVIP SYDE1 SYNE1 SYNE3 SYNGR1 SYNPO SYT11 SYT8 SYTL1 SYTL2 SYVN1 TACC2 TAGAP TAGLN TAS1R3 TBC1D1 TBC1D10C TBC1D9 TBX15 TBX2 TBX3 TBXA2R TBXAS1 TCEA3 TCF4 TCIM TCIRG1 TCL1A TCN2 TDO2 TDRD10 TDRKH TEAD2 TECPR1 TEF TEK TENM4 TENT5B TENT5C TESC TESPA1 TEX14 TFAP2A TFAP2C TFEC TFPI TG TGFB1I1 TGFB3 TGM2 TGM5 TGM7 THBS1 THEM5 THEMIS THEMIS2 THPO THSD1 THSD7A THY1 TICAM2 TIE1 TIGIT TIMP1 TIMP2 TIMP4 TINAGL1 TINCR TIPE2 TLCD3A TLCD4 TLDC2 TLL2 TLR1 TLR10 TLR2 TLR4 TLR6 TLR7 TLR8 TLR9 TM4SF18 TM6SF1 TM6SF2 TMC3 TMED5 TMED7-TICAM2 TMEM100 TMEM106A TMEM108 TMEM119 TMEM132A TMEM132B TMEM14A TMEM150B TMEM156 TMEM163 TMEM170B TMEM176A TMEM176B TMEM178B TMEM182 TMEM184B TMEM200A TMEM200C TMEM204 TMEM233 TMEM237 TMEM25 TMEM254 TMEM255B TMEM26 TMEM263 TMEM273 TMEM35B TMEM38A TMEM43 TMEM44 TMEM47 TMEM63C TMEM71 TMEM74B TMEM79 TMEM86A TMEM92 TMIGD3 TMPRSS13 TMPRSS3 TMSB4X TMTC1 TNF TNFAIP6 TNFRSF10C TNFRSF10D TNFRSF11B TNFRSF13B TNFRSF13C TNFRSF17 TNFRSF19 TNFRSF1B TNFRSF25 TNFRSF4 TNFRSF6B TNFRSF8 TNFRSF9 TNFSF11 TNFSF12 TNFSF13 TNFSF13B TNFSF8 TNIP3 TNNT2 TNNT3 TNR TNS2 TNS3 TNXB TOB1 TOB2 TOM1L1 TOM1L2 TOR3A TOR4A TOX2 TP53AIP1 TP53I11 TP53I3 TP53INP1 TP73 TPBGL TPK1 TPM1 TPO TPPP TPPP3 TPRN TPST1 TPST2 TPTE2 TRABD2A TRAF3IP3 TRAF5 TRAM1 TRAM2 TRANK1 TRAT1 TREM1 TREML2 TREML4 TREX2 TRIB1 TRIB3 TRIM29 TRIM46 TRIM55 TRIM61 TRNP1 TRPA1 TRPC4 TRPC6 TRPM2 TRPS1 TRPV2 TRPV6 TSHR TSHZ3 TSNARE1 TSPAN11 TSPAN12 TSPAN13 TSPAN15 TSPAN18 TSPAN2 TSPAN32 TSPAN4 TSPAN5 TSPOAP1 TTC7B TTLL12 TTYH3 TUBA1C TUBB1 TUBB4A TUFT1 TWIST1 TWIST2 TXLNB TXN TXNDC11 TXNDC15 TXNDC5 TXNRD1 TYROBP UBASH3A UBD UBE2J1 UBL4B UBXN10 UCHL1 UCP1 UCP2 UGCG ULK3 UNC13A UNC13B UNC13D UNC5A UNC5C UNC79 UNG UPB1 UPK3BL1 USH1G USHBP1 VANGL2 VASH1 VASN VAV1 VAV3 VCAM1 VCAN VEGFC VIPR1 VLDLR VNN1 VNN2 VOPP1 VPS13C VSIG8 VSNL1 VWA1 VWF WAS WDFY2 WDFY4 WDR47 WDR62 WDR86 WDR90 WEE1 WFDC1 WFIKKN1 WFS1 WIPF1 WIPI1 WNK1 WNT10A WNT2 WNT2B WNT4 WNT7B WSCD1 XBP1 YBX3 ZAP70 ZBP1 ZBTB38 ZBTB46 ZBTB7B ZBTB7C ZCCHC24 ZDHHC11 ZDHHC11B ZDHHC2 ZEB2 ZHX1 ZNF154 ZNF185 ZNF215 ZNF219 ZNF273 ZNF275 ZNF281 ZNF300 ZNF366 ZNF385A ZNF385D ZNF395 ZNF469 ZNF512B ZNF521 ZNF57 ZNF662 ZNF671 ZNF69 ZNF703 ZNF711 ZNF750 ZNF770 ZNF831 ZNRF3 ZSWIM4 ZYX

Column: 6044837.f7.xls-supplementary_tables_6-Unnamed_3; 6044837.f8.xls-supplementary_tables_7-Unnamed_3; 6044837.f11.xls-supplementary_tables_8-Unnamed_3
Genes (10): CD34 GPX2 GSTA4 IRF6 KLHL5 MMP25 NCF1 NYNRIN RAB40C SLC2A6
